Gene lists read by software from the paper's tables and supplementary files (Rummagene). Names were converted to human gene symbols, whatever the organism studied; row order is not kept.

Genes (12): CD276 CD36 CD46 CXCR4 DLL3 ERBB3 FAP FOLH1 PSCA ROR1 STEAP1 TACSTD2
Column: v1.xml-Table_1-Target

Genes (7): CD276 CD46 DLL3 FOLH1 STEAP1 TACSTD2 TF
Column: v1.xml-Table_3-Surfacetarget

Paper: PMC12954637
